Paper: PMC5786890
Source: Rummagene, which extracts columns of genes from supplementary tables. Genes are given as human symbols even where the study used another organism, and not in the table's order.

Column: Data_sheet_1.xlsx-NV-C5-Gene_Symbol
Caption: Click here for additional data file
Genes (427): EIF2AK1, GDF6, EIF4E3, ERICH1, NBPF6, PUS3, APBB1IP, LDLR, UCN3, UBE2B, PSG4, SYDE2, SCN4B, HMX2, BIN3, TACSTD2, TRAK2, C1S, WFDC2, PPP3CC, LOX, TAFA1, ADGRE1, TFCP2, RAVER2, EFEMP1, PGCKA1, MCAT, TCP11, ADAP1, BCL6, KCNK1, CTSB, HARS1, SLC16A6, PCDHB13, EPM2AIP1, ZNF827, C5orf63, HTRA1, TRO, SLC38A1, LRRC8B, ANKRD36C, ALDH2, RPS24, GFRA1, CTH, FGF5, FRY, EPB41L4B, ANO2, DNALI1, NDUFA2, OR2A7, COX10, PIGM, MC5R, SPATA6, GPX7, LEFTY2, QSOX1, C12orf75, RBIS, STARD4, DEPDC1, GDPD1, SLAIN2, ABCA1, SMAD3, ANKRD18B, CXXC5, AKR1E2, TLX1, ADAMTS12, IGF1R, SNU13, SH3D19, HERC6, ZNF772, SNAP25, FAM174A, RIF1, ST6GAL2, STAC, SLCO4C1, CYP4F11, CLN8, FNDC3A, RIMOC1, SLC24A1, GOLGA4, CRABP2, ANGPTL4, CREB5, PLEKHG4B, TDRD15, PXDNL, TMEM97, C2orf42, SLC25A37, TUSC3, SERPINA9, COL21A1, NBL1, MDM2, SPMIP4, BRD10, C1QTNF9B, TXNIP, PLPP3, LPL, SACK1A, CFAP20DC, LAMC2, DTWD2, MACROH2A1, ALDH1L2, ASPNAT, CCAR2, RFPL4A, PDLIM2, ARL6IP6, IL17RB, NPPB, LPAR1, NPC1, PDGFRL, TMEM243, UFSP2, TFAP2C, SPAG8, HYDIN, EMP1, ZNF676, ELP3, NFE2L3, MAP3K14, BMP1, AASS, PDE10A, AJAP1, XPR1, NUMB, LDAH, NIPAL2, SERPINB7, STOX1, CCBE1, MSRA, AIFM2, ST6GALNAC6, PRR16, PARP8, C1RL, GNAQ, HINT1, EYA3, CYP20A1, WNK3, TUBB2A, LRRC25, OPN3, AMIGO2, SQLE, SCARA3, ATE1, RNF168, CSNK2A3, SLC39A14, PSD3, PURA, SLIRP, VANGL1, NXN, BHLHE40, SLC35F1, TRIM38, PRELID2, TMEM150B, EPB41, FMNL2, SHISA9, PSMB9, ALDH6A1, IQCK, TRMU, RFLNB, RND3, L3MBTL2, KLRG1, NFIA, ERAP1, RIPK4, LPIN1, AK5, ADM, EPHB1, PRKACB, PLAG1, MDK, ANKRD37, DPYSL2, TGFBI, SH2D4A, RPL36A-HNRNPH2, MAPK15, SH2D3A, POPDC1, KIAA0753, TRIM35, CYP7A1, FAM167A, FGFR1, DHRS3, JUN, LRRC7, LRCH2, USP18, GPR19, IGFBP6, PTGR1, PRSS2, IFNAR1, SMAD1, B4GALNT4, BIVM, INSIG1, H4C6, APBB3, RBKS, ZC3H6, NEK2, IFT56, NGF, BACE1, DDTL, POLN, LMO4, AP3S1, ARHGDIB, ZCCHC10, CPXM1, SCD, ATP10A, PDE7B, TM4SF19, TLK1, PGM5, EPS8, GOLT1A, DENND2A, ZNF140, KCNH1, GYPE, ZFHX4, RPL34, CLCNKB, TSPAN6, ANKRD36B, SNAI2, RIN1, SLC10A5, TNFRSF10D, PLEKHG7, ABLIM1, ZNF652, SATB2, AFAP1L1, LSM3, SLFN11, TRPC4, TCOF1, CFAP97, CRYBA2, ATG12, SLC30A4, IL6, HPCAL1, IL1B, MOXD1, TNFRSF10B, PHLDA1, HTR1D, DNER, SOS2, GTF2A2, C2CD3, SERPINB2, RRAGD, PCDHB5, EYA4, LITAF, ANTXR1, E2F6, PIAS1, BNC2, CBX5, NRP1, CALHM3, ENTPD4, MSANTD1, CABYR, RBM23, TRAF6, KPNA4, SENP1, GPD2, RC3H2, CHRNB1, DGKH, MTMR7, REEP4, TLE3, TAGLN, HERPUD2, RHOBTB2, GREM1, SRR, UGT8, MANSC1, CHMP7, UQCRQ, BDKRB1, INTS10, PPP2R2C, KIR2DS2, TCTN1, LMLN, SIRAL2, SMIM19, FAM217B, HMGCS1, AGPAT5, ARID4B, VGLL3, NTN4, ALMS1, GNA13, ACSL3, ASNS, TMED10, PSAT1, WNT7B, MEIS1, CNTD1, ITPR1, SERINC3, LRRFIP1, ZNF519, NCF2, IMMP1L, FCHO2, SOAT1, FERMT1, PACSIN2, ESRP1, TAS2R4, MLPH, PDLIM4, CPA4, PRR14L, MMGT1, RTL9, KRTAP2-3, WDR11, AKR1C1, WWC2, TEC, TRIM24, PNMA2, ZHX2, DCDC2, KBTBD8, CELF2, CPT1A, LRATD2, ANKH, RPA4, SEMA7A, HMGA2, VEZT, NCAPH2, ACACA, RBP7, TMEM154, CRISPLD2, P4HA2, GFRA3, NCOA1, LAMB3, TNC, TRIM55, LOXL2, SLC8A1, TMEM209, FCHSD1, PHF21A, TSPAN13, HUS1, ADAMTS2, INTS9, SEMA3E, SRGN, C5, MCPH1, FADS1, POLR3D, TNNC1, DPY30, R3HCC1, BMERB1, ZDHHC2, PINX1, ZNF521, NOG, UBE4A, TNFRSF10A, CAMLG, DPYSL3, CCN2, TMA7, ATP6V1B2, SLC7A11, MBD5, CNIH3, LRRC37A2

Column: Data_sheet_1.xlsx-WT-rHE4-Gene_Symbol
Caption: Click here for additional data file
Genes (373): LDB1, PAN2, GNL3, TFDP2, SLC7A11, RAB27B, MXD4, AARS1, GRAMD2B, CTH, RAB11FIP2, NFKBIE, EIF5A2, MED20, SLC9A2, PHF21A, KRT80, GTPBP4, PDGFRB, RAB26, NYNRIN, NICN1, EDN1, JUND, C6orf132, SCN5A, PDLIM4, HIVEP2, ORAI3, AJUBA, ICAM1, LPP, DENND2A, ESM1, COL6A1, ARHGAP6, RRAD, TIGAR, CAMKMT, INSR, ING4, UFM1, AFF3, G0S2, NUMA1, STARD8, MSC, OTUD4, ZHX2, BTN3A3, TRIM4, DDR2, TMEM139, EFNA4, TM4SF1, SLC19A2, AREG, SALL2, NFKBIA, LRP12, OPN3, TRIB1, IL32, PLXNB1, SRSF6, STAT2, SERPINB2, PRRT1, SRR, TCEAL6, UTP23, PNRC1, THBS1, ERG, IKZF3, CUL9, JUNB, GABPA, IL6, METAP1D, BCORL1, MYBL1, SERPINB8, LRIG1, EVI5L, MTHFR, NLRP10, GYPE, GFPT2, RTCA, JAG1, CDK18, PDGFA, PARP12, SLC17A9, CTR9, HOMER1, PKP2, GNL2, FOSL1, ZP3, HBEGF, DDIT4, ENTPD7, LAYN, PTPRU, NOP16, FZD2, PLA2G10, PLAUR, TMEM92, CDK6, TSTD3P, LIF, EGR1, SLC7A2, TNC, SPHK1, BTN2A1, CDC25C, VEGFA, PLLP, ZBTB38, NFKB2, POMK, POLR3F, H1-0, TNFRSF9, HIVEP1, ST3GAL3, TXNIP, IRAK3, CSF1, TRERF1, CCL20, ITIH2, BOC, SERPINE1, BLTP3A, ULBP1, PCIF1, TRNT1, DRAM1, CXCL1, PRUNE1, TOM1L2, BCL2L1, TAGLN, PDE10A, MICAL2, PUDP, PNO1, TRIML2, RAB11FIP1, CLSPN, ITGB3, UTP20, SLC29A3, GTF2IRD1, UTP15, PTX3, ANTXR2, KBTBD7, ATF5, PRAME, IMPA2, USP20, SLC2A12, CCNA1, TMEM171, DGKA, ENC1, EXOC5, TAF1A, PRICKLE1, IL36R, RELB, RRS1, FGF1, RALGAPA1, ABHD4, DDX21, LAMB3, NFKB1, DHRS3, PHLDB1, WDR3, PDK2, GLIPR1, BTG3, ALKBH8, MED10, ERRFI1, MFSD2A, CCR10, VEGFC, BDKRB1, HBP1, TCP11L2, ZNF740, SGMS2, BMPER, ASAH2B, NOA1, FBXL20, AEN, TATDN2, ITGB4, ERBB3, METTL1, TNFAIP2, NUP160, TNS2, CBFB, LETMD1, MYADM, LYAR, PIK3C2B, TNFAIP3, MMP1, TFRC, DSP, FOLR1, GRB10, USP31, CD70, MAP2K3, C2orf15, SLFN5, CAPRIN2, MYRF, IL6ST, DIS3L, AJAP1, NIPAL1, ETS1, PAIP2B, SLC35E2B, ZNF485, BCL9, SLC41A2, CDC25B, CMTM8, CXCL8, SLC4A4, MISP, ZFP41, GBP1, PANX1, ZMYM3, RRP8, ITGAV, CLDN1, IFRD1, HECW1, SLC25A32, CTDSP2, YRDC, BTBD2, JMY, GDF6, SERPINE2, RECQL5, PDLIM5, SLC35G1, SLC30A1, RDH10, MINDY1, GREM1, OSGEPL1, TRPC4, HIF1A, KCNV1, LRRFIP1, USF3, KRCC1, TAFA1, TMEM64, DNAJB5, DAGLB, PPME1, IL27RA, ACSL4, UCP2, CLMN, CD83, SMIM15, SAT1, PBDC1, DAW1, TESMIN, SETX, GLS, NFATC2, PHLDA2, GPAM, BIRC2, ADAMTS1, TMEM87A, ANGPTL4, DAB2, PCYT2, PPIF, SMC2, USP2, ALPK1, TIPIN, SLC38A3, ETV1, KRT17, CAMKK1, DUSP16, RHOT1, PTPN6, COQ8A, C14orf93, GNAZ, L3HYPDH, NR1D2, ATP13A3, GLB1L, CHAC1, DUSP5, AKAP12, TST, IRAK2, R3HDM2, RO60, GPR162, CREB5, HOXC10, TNIP1, ARHGAP35, TFPI2, EFNB2, OCEL1, E2F7, PHF7, CXCL2, NAV3, MAMLD1, NREP, CBX7, RMI2, CHST11, PPP1R3E, RNF144B, VIPAS39, INHBA, PTPRB, YPEL1, CFLAR, SDC4, FGF5, SEMA4G, ZNF257, ZFP90, LOX, CAMSAP2, LAMC2, NSUN3, VXN, ZNF362, EPOR, SACS, NSUN7, SH3BGRL2, NPPB, TMEM51, CASTOR2, CYLD, ARHGAP31, SOD2

Column: fonc-07-00332.nxml--Gene_symbol
Caption: were changed ≥1.5-fold in either direction by both HE4 overexpression and rHE4 treatment (Table **2**)  Transcripts differentially expressed with both human epididymis protein 4 (HE4) overexpression and recombinant HE4 (rHE4) treatmentTXNIPDENND2AHCP5SLC7A11ZHX2GYPEFAM19A1SRRCTHPHF21AOPN3DHRS3GDF6PDLIM4TAGLNCREB5ANGPTL4LOXBDKRB1PDE10AAJAP1TRPC4LRRFIP1NPPBTNCFGF5LAMC2LAMB3IL6GREM1SERPINB2
Genes (57): CLDN1, GREM1, NIPAL2, FZD2, PNRC1, SCD, LOXL2, FAM167A, SENP1, NFKB1, CFLAR, TCP11L2, DDIT4, ERBB3, GBP1, RBM23, IL1B, CPT1A, SOS2, RNF144B, TNFAIP3, PUS3, STARD4, TFAP2C, CXCL8, GFPT2, LAMB3, DAW1, PDGFRB, TNFRSF9, IL6, CBX5, LOX, SERPINB2, SH2D4A, ABHD4, H1-0, FMNL2, PPP2R2C, ZFHX4, TSTD3P, SRGN, YPEL1, PCDHB5, DENND2A, LAMC2, EPM2AIP1, CCL20, RIF1, TXNIP, ANKRD36C, ALDH1L2, PDE10A, WDR11, ALDH2, PTX3, CHAC1

Column: fonc-07-00332.nxml--Gene
Genes (30): TAGLN, IL6, TRPC4, TAFA1, LOX, DENND2A, PHF21A, AJAP1, GDF6, CTH, TNC, GREM1, ZHX2, SLC7A11, ANGPTL4, PDLIM4, GYPE, LAMC2, FGF5, NPPB, PDE10A, DHRS3, LAMB3, SRR, SERPINB2, CREB5, LRRFIP1, BDKRB1, OPN3, TXNIP
